Paper: PMC6053306 (part 2 of 2)
Source: Rummagene, which extracts columns of genes from supplementary tables. Genes are given as human symbols even where the study used another organism, and not in the table's order.

Column: elife-35788-supp6.xlsx-Sheet1-Unnamed_4
Genes (343): C6orf15 GOSR2 FBXO24 MGAT5B TYW5 COL4A2 SPEN PMP22 ARHGAP25 C16orf96 TSPAN32 RAD51D HES3 TSC22D4 HEATR5B CFAP43 MUCL3 JAG1 PNOC MYD88 MTAP ELMO1 NME7 COL4A1 GJB2 SLC22A14 SMYD4 MYRF RAB3IL1 TRIM39 SMG6 TBX2 ELOVL3 USP12 IER3 TCF7L2 CDK5 NPPA SOCS1 MITF CPEB4 RNF39 KCNE1 KCNJ16 NRM GUCD1 DPH1 SIM2 TNNI1 STXBP4 ZWINT AP4E1 HLA-DPA1 PHF11 SLC30A2 KCNK17 TBC1D4 RCAN1 NFIA PPP1R10 ACAA1 LRRC15 TUBB MTPAP ASCL2 WDR36 AANAT SLC26A9 S1PR4 LRCH1 DAZL GLIS2 FGF1 SAXO4 SCN10A KCNN3 SHC1 PRSS16 PDE11A DSP NFKB2 MDC1 OSBPL6 YPEL2 NOL7 IMPA2 MARCHF3 FHOD3 SRRD EVX2 MMP24 CXCR4 MUC17 TGIF1 ANAPC7 HAX1 MUC21 RASGRF1 CEP85L TGOLN2 UBIAD1 SETDB2 GGT7 CHAF1B CDRT4 DPT VILL MESD RAB8B LDLR BLM CLDN14 GOT2 HIC1 DAXX TFIP11 SPPL2C LITAF ZNF775 ZSCAN31 MIF C1orf226 PRSS54 NPPB PRKCD PITX3 OXSR1 ZNF391 LINGO3 ZNF691 NCOA2 MAPT OR2B6 PRR3 MTHFR DNAJC16 TFAP4 FADS2 INCENP IRF8 MIIP SCN5A AVPR1B TES TUSC1 ERMAP ELP6 EDEM2 WBP1L CAB39L FBXL22 SH2B3 OVCA2 PRM2 SLK CMTM8 ACTA2 CSNK1G3 CMTM7 EML1 GFOD1 NPTN ASPHD2 CSPG5 FNDC1 KLHL3 MRPS18B SH2D6 ATXN1 RTN4RL1 COX11 SLC4A4 CREBBP GGT1 ATF6 ADORA2A ABCF2 SORT1 TMEM150A BTBD2 NOS3 FNDC8 KCNB1 DAGLA LCP1 STRN KANK2 TLE6 GNL1 CDKN2B SLC22A15 HEYL STN1 SRL CAPG ZNF839 XYLB ENC1 FLOT1 WDR48 PTGIS DUSP12 CABIN1 PDZD2 ATXN2 PPFIA2 SLC25A34 DHCR24 SLC4A2 DUSP6 CTSH SLC35F1 CDADC1 TEKT3 ANKRD13A PPRC1 SFTA2 MYCL FBXO32 KLF7 EBNA1BP2 ADGRD1 GIGYF1 ADAR DHX40 ANKRD9 CAND2 FBXO48 HLCS HLA-DOA RASSF4 TBX5 HERPUD2 SLC22A13 DUSP2 TSLP RAF1 BOD1 CNNM2 ACSS2 ATOH1 PROCR FAS BORCS7 BEST1 TNFRSF8 TBX20 SERP1 MAD2L2 ZBTB17 LRCH4 VARS2 AGMAT TRAP1 CLIC5 SLC6A4 DOT1L RARRES2 FAM110D PBXIP1 ASB10 GBF1 BNIP1 HSD17B8 SMAD3 PLEKHM2 PPP1R18 RNF207 POM121L2 FADS1 MYH7B CDKN2A DDI2 CWC27 USP50 CPN2 COL17A1 CD38 CCDC181 ITPRIP HEXB SFR1 CDC42EP3 MFN2 CHRNB2 ATP13A3 WEE1 DDR1 PSORS1C1 VAX1 TRIT1 GGCX VIT ZNF77 TMEM127 KCNG1 C1orf167 CYB561D1 ZBTB18 TH SMARCA4 IFT81 ATP8B2 SH2D4B ADAM15 KCNJ2 CDKN1C BLMH SFSWAP DNAJA3 GINS3 SRBD1 KCNK16 TMEM40 TPM3 HLX RETSAT TLE4 GSTO2 GNB2 DHX16 TRPM7 SNRPD3 MACIR ZNF774 KIAA2013 VANGL1 CDKN1A KIFAP3 KCNH2 RAB44 PRICKLE1 VMP1 ACTRT2 RPL30 TNP2 SHTN1 BRD2 CHMP1B AKAP5 PLA2G7 TRAF3 NOS1AP

Column: elife-35788-supp6.xlsx-Sheet1-Unnamed_5
Genes (272): ACAA1 XYLB SLC26A9 ERCC4 ZNF391 ACSS2 CTSH SH2D6 ARHGAP25 CLDN14 BRD2 PITX3 USP25 SZT2 CDC25C FAM13B MDC1 DPT GGT7 COL4A1 RAD51D COL4A2 SCN10A STARD7 SLC60A1 PRXL2A SCN11A ADAMTSL1 PDZD2 PPP1R10 MYD88 SCN5A CDKN2B TUBB H2BC5 NKX2-5 HHIPL2 UBE2Q1 UQCRHL H4C8 TRAP1 H2AC4 H3C7 C10orf95 MRPS18B ANGPTL8 HLA-DPA1 SLC35F1 CMTM7 TSLP ADAMTS12 SNRPD3 MUCL3 TRPM7 ACTRT2 H1-2 SGSM2 RAB3IL1 TLE6 CABIN1 RNF207 RPL30 TMEM167B TMUB1 CAPG ATP5MK MIX23 ACTA2 FNDC1 SMG6 FBP1 TSR1 SMYD4 SMARCA4 SLK WNT8A IL6R GGT1 SHTN1 DDR1 DAXX SOCS1 TEKT3 TBX2 LTA DCST2 FADS1 ZBTB18 SLC30A2 NOS1AP PITX2 ZBTB7B INCENP SLC45A3 CHPF2 CSPG5 LRRC10B HFE LCP1 DAGLA NPPA RTN4RL1 HLA-DOA SHC1 ZNF691 CDC27 LDLR ABCF2 GIMAP8 GSTO1 RAB20 USP50 SUFU CNNM2 TNF NCOA2 NPPB HSD17B3 CHMP1B ATF6 SPATS2L NRM HEXB ASB10 VARS2 FADS2 C1orf226 DNAJA3 CDK5 MAB21L3 TMEM258 BOD1 PDE11A RCAN1 SRR RAB44 CSNK1G2 NFKB2 NFIA SLC22A13 DAZL DUSP6 GGCX CD52 FAS RBM19 SLC4A2 MEP1A HIC1 OGA STH CDKN1C CDKN1A ANAPC7 RNF39 SH2D4B ASPHD2 CRYBB1 HLA-B INPP5F ZBTB17 ELK4 PMP22 SEC14L1 SFR1 ERMAP TPST2 DNAJC16 WDR5B ATOH1 ADTRP H1-4 SPATA2 PPP1R18 HYI XPO4 SEC23IP MORF4L1 GSTO2 CHRNB2 POM121L2 DPH1 UAP1 TYW5 GIT1 IFT81 RMDN2 CDC42EP3 AMN SH2B3 MIF PTPRG ODAD3 ZNF436 SLC22A15 ELOVL3 GBF1 NCOA6 PRDM14 TFIP11 PKD2L2 CDSN TRIM39 WDR48 RETSAT ABHD15 MGAT5B TGOLN2 FBXL22 CEMIP CPD H1-3 TTC23L PTGIS BORCS7 MAP3K8 PNOC EIF6 SORT1 TP53I13 KCNK17 SPC24 S1PR4 HPCAL4 MYH7B OLFML2B ALDH2 KCNN3 DYNLRB1 PRKCSH GNB2 OVCA2 ADORA2A STN1 PROCR KCNG1 TCF7L2 BTG1 FNDC8 MUC21 CFAP43 NOL7 GUCD1 BSND MAPT KDM3B HLA-E ZNF839 CUEDC2 H3C4 SPPL2C C6orf15 UHMK1 MMP24 BLMH TMEM82 CASP9 DUSP12 YPEL2 DDI2 H2BC3 MAD2L2 SFTA2 GINS3 UBXN11 SLC6A4 PHLDA2 KCNB1 BCAS3 INA GFOD1 CIDEA

Column: elife-35788-supp6.xlsx-Sheet1-Unnamed_6
Genes (235): MTHFR IRF8 MUC17 VANGL1 RNF207 DAXX PDE11A GJB2 RASGRF1 MITF CPEB4 C6orf15 VARS2 CWC27 HEYL NPPB KCNJ2 TCF7L2 SCN5A UBIAD1 YPEL2 RAB44 ACTRT2 DUSP12 SLC26A9 MYD88 CSNK1G3 NME7 ELP6 HLCS TFAP4 KLF7 MRPS18B KCNE1 PITX3 CDKN1A HES3 FBXO48 CDRT4 TUBB FLOT1 ANKRD13A RPL30 PPRC1 SRRD NRM HEXB SPPL2C FNDC1 HLA-DOA FBXO24 PRKCD CHRNB2 TES TLE4 RCAN1 WDR48 SFSWAP PBXIP1 BEST1 GOSR2 ATF6 IMPA2 CLDN14 PMP22 ADAM15 FHOD3 HERPUD2 RAF1 CEP85L DHX40 CDKN1C CDK5 GNB2 TMEM40 MFN2 ATOH1 DHX16 ACAA1 SAXO4 RAB3IL1 TEKT3 STXBP4 SLC6A4 PRSS54 HEATR5B DSP ZNF775 WEE1 FADS2 TRIT1 ARHGAP25 KCNJ16 OXSR1 SLC35F1 SCN10A CTSH C1orf167 FBXO32 KCNN3 NCOA2 MARCHF3 NOS3 PRM2 CCDC181 MYH7B ASPHD2 DDR1 TFIP11 COX11 PPP1R10 XYLB TH ANAPC7 BNIP1 USP50 GBF1 MYCL PRSS16 TRPM7 ACSS2 PPP1R18 GGT7 FADS1 NFKB2 KCNH2 BOD1 MMP24 PSORS1C1 SLC22A13 CPN2 TSC22D4 MYRF SIM2 GLIS2 LITAF NPTN C1orf226 MACIR NOS1AP MDC1 TRAF3 EVX2 SLC4A4 ELOVL3 AKAP5 KIFAP3 TUSC1 SLC22A15 SOCS1 FNDC8 STRN PROCR IER3 CLIC5 SLC4A2 LCP1 ZBTB18 CD38 MUC21 MGAT5B MIIP AANAT RARRES2 ELMO1 DAGLA C16orf96 BLMH USP12 CHAF1B TYW5 TNFRSF8 TGIF1 ASB10 ZNF391 ADGRD1 FAM110D EDEM2 GIGYF1 AP4E1 DNAJA3 ATXN1 ASCL2 LRCH4 TSPAN32 VIT CHMP1B HLA-DPA1 TRAP1 TBX5 ANKRD9 LRRC15 KIAA2013 RAD51D BRD2 ZNF839 SLC30A2 LRCH1 SLC22A14 PPFIA2 DPT CXCR4 ADAR MAD2L2 TBX20 MAPT GOT2 PLA2G7 CREBBP HSD17B8 SRL PTGIS PRR3 SRBD1 ENC1 KCNB1 KCNG1 TNP2 CSPG5 POM121L2 MESD GNL1 ABCF2 VMP1 OSBPL6 NFIA GINS3 VILL KLHL3 INCENP CDC42EP3 ATP13A3 IFT81 AVPR1B NPPA

Column: elife-35788-supp6.xlsx-Sheet1-Unnamed_7
Genes (70): TBX2 CAPG TMEM150A HAX1 CABIN1 LINGO3 GGT1 CYB561D1 SHC1 MTPAP LDLR DNAJC16 SNRPD3 RASSF4 BTBD2 KCNK17 DPH1 AGMAT KCNN3 HIC1 ATP8B2 NPPA DUSP6 RTN4RL1 CDKN2B DOT1L DDI2 ATXN2 OVCA2 SMAD3 SH2B3 RETSAT COL4A2 ZSCAN31 TNNI1 TGOLN2 DAZL PNOC GUCD1 ADORA2A TPM3 ZBTB17 GFOD1 SLC25A34 KCNK16 WBP1L COL4A1 NOL7 DHCR24 SH2D6 BORCS7 OR2B6 TMEM127 DUSP2 CDKN2A SORT1 SERP1 MIF SMARCA4 BLM MTAP EML1 KANK2 PDZD2 GGCX PLEKHM2 CNNM2 ZNF774 SMG6 SMYD4

Column: elife-35788-supp6.xlsx-Sheet1-Unnamed_8
Genes (53): CMTM8 COL17A1 ZWINT PPP1R18 PHF11 WDR36 SHTN1 TLE6 RAB8B CAB39L NRM SLK STN1 MDC1 PRICKLE1 ITPRIP TSLP PLEKHM2 DDR1 ACTA2 MUC21 PPP1R10 TBC1D4 EBNA1BP2 SETDB2 ZNF691 MRPS18B DHX16 SFTA2 ZNF77 CFAP43 FAS S1PR4 FLOT1 CAND2 CMTM7 CDADC1 SH2D4B SPEN JAG1 ERMAP HLX SFR1 FGF1 TRIM39 VARS2 TUBB RNF39 MUCL3 GSTO2 FBXL22 ZBTB17 VAX1
